Paper: PMC10537714
Gene lists read by software from the paper's tables and supplementary files (Rummagene). Names were converted to human gene symbols, whatever the organism studied; row order is not kept.

Column: pharmaceuticals-16-01262.nxml--Formulation_Code; pharmaceuticals-16-01262.nxml--Formulation
Caption: using the UV-Vis spectrometry method, and parameters such as EE% and DL% were calculated (**Table 3**)  Characteristics of studied MAG-SMOF formulationsF1F2F3F4F5F6F7F8F9F10F11F12F13F14F15
Genes (10): ATP5PF, F10, F11, F12, F2, F3, F5, F7, F8, F9
